Paper: PMC7131892 (part 111 of 222)
Gene lists read by software from the paper's tables and supplementary files (Rummagene). Names were converted to human gene symbols, whatever the organism studied; row order is not kept.

Column: NIHMS1554664-supplement-Sup_DataSet_4.xlsx-GO_SCZ_AB-Unnamed_99
Genes (70): ACTR1A, APEX1, APOA5, ARRB1, ATP2A2, BTRC, CAPZA1, CDK5, CDK5RAP1, CDK5RAP2, CEBPB, COMMD1, DAAM1, DBNL, DISC1, DRGX, EPB41, F5, FGGY, FOXP1, GNAQ, GOSR2, GRB2, GTF2H1, HAS2, HDAC5, HES5, HNRNPA1, HTR2B, IHH, KALRN, KIF20B, KIFC2, KLHL22, KLHL40, LAMTOR5, LDB1, LMAN2, MAP3K12, MERTK, METAP1, MINDY2, MYCN, PACSIN3, PDHB, POLG, PRIMPOL, PYGO2, RAPGEF2, RBCK1, RIN2, RPL35, SACK1G, SCAF1, SENP3, SERINC5, SESTD1, SFN, SGF29, SLC8A2, STT3A, STX1A, TBX18, TDRD5, TEC, TGM3, TLR2, TRPV1, ULK1, VTI1B

Column: NIHMS1554664-supplement-Sup_DataSet_4.xlsx-GO_SCZ_AB-Unnamed_100
Genes (70): AHI1, APOA4, ARHGAP20, ARHGEF11, B4GALNT1, BAG5, BCL11A, C12orf76, CAMKK2, CASD1, CCL21, CDK5R1, CHRNB2, CIP2A, CMKLR1, COQ2, COX5B, DAPK1, DERL3, DHX9, E2F1, ELF3, EMILIN1, FASN, FCER1A, FSCN3, GAS2L3, GNGT2, GOSR1, GPNMB, GRAP, HECW2, HSP90B1, IFI6, INPP5B, ITGA2, KCNK7, KIF27, KIF5C, LGMN, LRP4, MPC2, MPL, MYO1G, NFKB1, NLGN1, NSRP1, NTRK3, OR2A4, ORC5, PSMA6, PYGO2, RIN3, RPS6, SKI, SPIB, SPTSSA, STAT1, TECPR1, TGFBR2, TNNI1, UGT2B7, USP24, USP6, VWC2, WIPI2, WWC1, WWP2, ZDHHC22, ZPR1

Column: NIHMS1554664-supplement-Sup_DataSet_4.xlsx-GO_SCZ_AB-Unnamed_101
Genes (69): ACTC1, ADCY3, AGAP3, AP1S1, APOC3, B3GALT1, BLK, CD14, CD36, CDKN1B, CEP295, COX8A, CRIPT, DMAP1, DNAJC8, EPAS1, EPHB1, EPS8L2, F3, FNTA, GALNT5, HACD1, HEY2, ICA1L, ILDR2, KAT2B, LEP, LOXHD1, LOXL4, MGAT4D, MYLK3, MYO5A, NEDD8, NFASC, NFKBIA, NKX6-1, NUMA1, NUP42, OSGEPL1, P2RX3, PAK2, PDZK1, PEF1, PIP, POC1B, PPP1R3B, PREB, PRKCB, RAB34, RABGGTA, RIPK1, RYK, SACK1D, SCUBE1, SGPP1, SKOR1, STOML2, TGFBR2, TLN1, TM9SF1, TMC1, TPM1, TPST1, TWF2, UTS2R, WFS1, XBP1, YTHDF2, YWHAB

Column: NIHMS1554664-supplement-Sup_DataSet_4.xlsx-GO_SCZ_AB-Unnamed_102
Genes (67): ACTG1, ACTR2, ADRM1, ALG14, ALKBH4, AREG, ARHGAP24, ARHGAP32, ATIC, AZU1, BEND3, BNIP2, BSN, C1QTNF1, CACNB3, CARMIL2, CASP1, CATSPER1, CCT2, CHRNA1, DNAJC3, DNM1, DRGX, DYNLRB2, ELOVL6, ENSA, FAIM2, FBXO7, GRIA2, GTF2H3, HAT1, HDAC1, HHIP, HMGB2, IFT122, ITGA2, LMNA, MYOD1, MYSM1, PAK5, PDPK1, PDXDC1, PITPNM1, PLK1, PLN, PPARGC1A, PTGES3, PTPN9, PYGB, RAP2B, RIPK1, SCN4B, SEPTIN12, SERPINC1, SGPL1, SH3PXD2B, SPRY2, SPTAN1, TFCP2L1, TM6SF2, TRAF2, TRIM33, TTN, TXN, UGGT1, WRN, ZMYND8

Column: NIHMS1554664-supplement-Sup_DataSet_4.xlsx-GO_SCZ_AB-Unnamed_103
Genes (68): AANAT, ABI2, ADAD1, ADGRB3, ALG10B, ARHGEF7, BCL2L2, BCL9, BEST1, BMPR1B, BTRC, CAMTA1, CAPN2, CASP5, CCL19, CCM2, CDK5, CLMP, COG7, CSNK1D, DDIT3, DLL1, DNAJC5, E2F7, FABP7, FMNL3, FOXRED2, GABARAP, GAL3ST3, GATA2, GIT2, GNGT2, GXYLT2, HES5, INTU, IQSEC3, KCNA2, KIF20B, KIF3B, LTA4H, MAML1, MAP3K12, MYBL2, MYLK3, MYO1C, NCBP1, NCS1, NRG1, PDE10A, PKLR, PLA2G6, PPCDC, PRKAB1, PUF60, RACGAP1, RBBP5, RIPK1, RWDD1, SEPTIN12, SLC9A9, SMPD1, ST6GALNAC4, STMN1, SUCLG2, TBC1D9, TEP1, TRAF3, VMA12

Column: NIHMS1554664-supplement-Sup_DataSet_4.xlsx-GO_SCZ_AB-Unnamed_104
Genes (67): ACAD10, ACER1, ACOT12, ALOX15, ANO6, ANP32B, ARHGEF7, ATOX1, BCAS3, CACNB2, CAPN13, CCDC85B, CLCN3, CREB1, CTTNBP2NL, DAGLB, DENND5B, DPM2, DPYSL3, EEF1A2, EIF2B5, GGT7, GRTP1, HHIP, HNF4A, INS, KATNB1, KCTD17, KHDRBS3, KIF5B, KIT, LMOD3, LOXHD1, MAK, MAP6D1, MBP, MCM7, MDFI, MPL, MTTP, NEURL1B, PAK2, PAPSS1, PARD6A, PARP2, PLK1, PRRX1, PSME3, PSTPIP1, PTEN, PTK2B, PTPN2, RGS8, RPLP1, RPTOR, RYR2, SCN4B, SELENON, SETX, SPINK1, SRC, STAT6, TLR2, TRAPPC11, UGT2A1, ULK3, VPS33B

Column: NIHMS1554664-supplement-Sup_DataSet_4.xlsx-GO_SCZ_AB-Unnamed_105
Genes (67): ACLY, AXIN1, B3GNT4, BNIP2, CACNB3, CD151, CEBPA, CHRNA2, CTSC, CTSS, DEFB1, DEGS2, DNAI2, DOCK10, EP400, EPHA5, FASN, FGF9, GPR84, GRM5, HAX1, HM13, IQUB, JAK1, JUP, KCNA3, KCNG2, KIF2B, KIF2C, KLHL24, KMT2A, LMOD1, MAP1A, MAPK14, MAPK8, MEX3C, MYO1C, NCOR1, NEXN, NFATC2, NRG2, NTRK3, PARK7, PDP2, PRKAB1, PSME3, RAB11B, RANBP6, RBX1, RFWD3, RSL24D1, RYR2, SCRIB, SHH, SMURF1, SNRPA1, SRF, STX18, SULF1, TET1, TFAP2A, TPM1, TPM3, TRAPPC2B, USP29, VAMP8, XXYLT1

Column: NIHMS1554664-supplement-Sup_DataSet_4.xlsx-GO_SCZ_AB-Unnamed_106
Genes (65): ADCY3, ADTRP, ALG10, ANKZF1, ARHGAP17, BCAS3, BEST1, BMPR2, BPI, CALR, CEP170, CLK2, CNOT9, CNTNAP1, CREB1, CRH, CSK, CTDSPL2, DCAKD, DNAH12, FEN1, FGFR4, FZD6, GALNTL6, GATA2, GNA13, GON4L, HAX1, ITGB7, KCNA2, KCNIP1, LGALS3, LRCH1, MICALL2, MPC2, MUC1, MYO7A, MYOF, NCKAP5L, NUTF2, PDCD6IP, PDPK1, PLAAT4, PLCG2, PPP1R3B, PPP6R3, PTK2, ROBO1, SEPTIN9, SERINC2, SGCB, SHH, SLC30A10, SNX27, SSPN, STK38, STK4, STRBP, TANC1, TCAP, TRIM9, UNC13B, USPL1, VEGFA, WDFY3

Column: NIHMS1554664-supplement-Sup_DataSet_4.xlsx-GO_SCZ_AB-Unnamed_107
Genes (66): ACSM6, ARFGEF2, ATXN7, B3GNT8, CARD11, CCNA1, CCND3, CDC42BPA, CEP57, CHRNA9, CHTF8, CIAO1, DENND5B, DR1, EPHA2, ERBIN, EVI5L, FOLR1, FOXO3, FURIN, GALNT6, GATA2, H1-10, HID1, IFNA6, ITGA4, JAK1, KCNG2, KLC2, MAP1LC3A, MAPT, MELK, MGMT, MINK1, MYO5A, NLGN1, NTRK3, OTOP3, OTX2, PARD6A, PDLIM5, PKNOX2, PLAAT2, PPARD, PPP1R14B, PPP1R9B, PSMC6, RAB43, RAF1, RPS24, RYR3, SALL4, SEC24B, SFTPB, SKOR2, SNCA, SPRY2, SSB, SYBU, TRIP4, UCK2, UGT8, WDPCP, ZC3H12A, ZFPM1, ZRANB2

Column: NIHMS1554664-supplement-Sup_DataSet_4.xlsx-GO_SCZ_AB-Unnamed_108
Genes (66): ARHGEF19, ARNT, AURKB, B3GALNT1, B4GAT1, BMP10, BTRC, CABP4, CACNB2, CALM1, CAMK2D, CASP9, CAV3, CENPX, CEP152, COL2A1, DAB2IP, DAP, DDB2, DDR2, ELP3, EPM2AIP1, ERBB2, FCHSD1, GCNT3, GOLGB1, GSN, HAX1, HOXB9, IFNA8, IQCF6, ITGAX, JAM3, JUP, KIF5C, LEFTY1, MAPK14, MCRS1, NLGN2, NPC1, NR1D1, NRXN1, PDE1A, PKP4, PPP3CA, PRMT7, PROX1, PRP4K, PRPF6, PSMA3, PTBP3, PTGR3, PTPRM, PTPRT, RAB5A, RPL3L, SLC8A1, STX2, SULT1B1, SYTL3, TCF7L2, TSC2, VAPA, YWHAE, ZC3H12A, ZNF503

Column: NIHMS1554664-supplement-Sup_DataSet_4.xlsx-GO_SCZ_AB-Unnamed_109
Genes (66): ABL2, ACOT4, ALDH5A1, ANXA2, APC, APP, ARID1A, ARV1, ASB2, B3GALT6, B3GNT3, CD247, CDC42BPA, CRB2, CSN3, DNAJC3, DNHD1, DYNC1LI1, E2F1, F2, FOXD1, GARNL3, GGA2, GLB1, GPR68, GRIN2A, HAND1, HMGCS2, IKBKB, KHDC4, KIF7, LMOD3, LRIG3, MAP1A, MEI1, MYH15, NDUFS7, NMU, NPPB, PHETA1, PKDCC, PKLR, PRR12, RGS5, RITA1, RPS2, RRH, SENP2, SETMAR, SFRP2, SIDT2, SKAP1, SMTNL1, SND1, SNTB2, SORT1, SPINT1, ST8SIA2, SYK, TBC1D30, TCAP, TMEM64, TTK, UBXN2A, WDR5, ZNF804A

Column: NIHMS1554664-supplement-Sup_DataSet_4.xlsx-GO_SCZ_AB-Unnamed_110
Genes (65): ADRA2A, AKAP1, ATP6V0A2, B3GNT4, BAP1, BBS12, C2CD3, CALM2, CAMK1D, CANX, CCDC66, CCL21, CHRNA9, CLK4, CLN5, CLOCK, CREB1, CTNNBL1, DCDC2, DENND6B, DNAH2, EFHD2, ELOVL6, ERBB2, EXT1, FCGR3A, FRS2, GABARAP, GUK1, GYS1, HERC1, HOXB8, IL5, INSR, KCNIP1, LDB1, LGR5, LMOD1, MYO5B, NGF, PARD3, PEX7, PIPOX, PLK2, PML, PMM2, PPM1E, PPP3R1, PSMC1, RAB5A, RAB5B, RGS16, RNASEH1, RPS11, RTN4, RYK, SNCA, SOSTDC1, SPTAN1, STOML2, SUN5, UBXN2A, USP30, ZNF516, ZPR1

Column: NIHMS1554664-supplement-Sup_DataSet_4.xlsx-GO_SCZ_AB-Unnamed_111
Genes (64): ACKR1, ACSM5, ADCY7, ADIPOQ, AGAP2, ARRB1, ATP2A2, B3GNT5, BCL10, C2CD5, CABP4, CACNB4, CACNG8, CAMK2D, CEL, CHST4, CSNK1A1, CTDNEP1, CTNND1, DHX38, DMXL2, DNAH14, GAS6, GJA1, ILK, IQCF3, KCNK4, KCNQ5, KCTD6, KLF7, KLHL26, LIN7C, LRFN1, MAP3K7, MYLK4, MYO10, NAA35, NEUROD2, OTUD4, P2RX3, PARP1, PITX2, PLPP4, PRKCD, PRKN, PSMB5, PTK2B, PTPRQ, PXK, QKI, RBBP8, RELB, RPL13A, RXFP1, SLFN11, SRPK2, TACR1, TERF1, TOR1AIP1, TTLL6, VAC14, WNT5A, ZDHHC18, ZFYVE1

Column: NIHMS1554664-supplement-Sup_DataSet_4.xlsx-GO_SCZ_AB-Unnamed_112
Genes (65): ACSM2A, ACVR2A, ADIG, ANKLE2, ARHGAP20, ARHGEF18, CALHM1, CASP3, CAV3, CCT4, CHUK, CTDNEP1, DENND2A, DUOX2, DYNC1I1, EIF4A3, EIF4G2, FAIM2, FBXO5, FCRL5, FOXB1, FUT3, GALNT1, GCNT4, GHR, GIGYF2, GPHN, GRK7, IL18R1, ING2, IRS2, KIF18B, KIF5B, KLF12, KLF5, MST1R, MUS81, MYH4, MYOZ3, NAA80, NAT10, NTF3, PAK1, PDGFC, PLG, PRKD2, PSD2, PSEN2, PSMA6, PTPRN2, RNF112, RPL11, RRH, RRM1, SEPTIN2, SLC26A1, SLC8A1, SLIT2, SNTB2, SYNCRIP, TEPSIN, TTBK1, USP15, VPS16, WDR59

Column: NIHMS1554664-supplement-Sup_DataSet_4.xlsx-GO_SCZ_AB-Unnamed_113
Genes (61): ACOT1, ACVR1B, ANKFY1, ANKLE2, B3GNT8, CBL, CCDC66, CENPS, COPA, CSF2, DENND5A, EGFR, ESRRB, FEZ1, FGD2, GBA1, GDF3, HNRNPA1, HSPD1, IL18RAP, KIF24, LAT, LRRC4, MALL, MDM2, MOB4, MYORG, NEK11, NPC1, NPRL3, NTRK3, ORMDL3, PARD6A, PCDHB1, PDILT, PPP1CC, PREB, PRL, PRXL2A, PTK2, RACGAP1, RASA1, RASA3, RERE, RPS19, RPS8, SCD5, SCN5A, SLC27A6, SNX3, SPINT2, TAF5, TAF5L, TBC1D17, TBCA, TCTN2, TIAM1, TRPC4AP, TWF2, UBXN6, USP49

Column: NIHMS1554664-supplement-Sup_DataSet_4.xlsx-GO_SCZ_AB-Unnamed_114
Genes (61): AGT, ALDOA, ANP32E, ARFGAP2, ARHGAP24, ASGR1, ATP4B, ATP6V1B2, BCR, CDC37, CEBPB, CERS6, CFL2, CHRNA10, CLCN7, CTSB, DGAT1, DHX9, EHHADH, EIF2D, ELSPBP1, EPC2, EPHA1, GALNT11, GHRL, GOLPH3, HID1, HOOK3, HOXA7, ID2, IFNA5, ITGA9, ITPR2, KCNK4, KLHL21, MAP3K11, MAPKAPK3, MAPT, MPP7, MSX2, MYRIP, NCKIPSD, NECTIN1, NHLRC1, PDE6G, PHETA2, POLD4, PPP6R1, PRKD1, PSMA7, PTEN, PTPN11, RAB5A, SETD6, SHOX2, SLC5A7, SNCA, SOD1, SYK, USP37, ZBTB7C

Column: NIHMS1554664-supplement-Sup_DataSet_4.xlsx-GO_SCZ_AB-Unnamed_115
Genes (61): ABHD17A, ACVR2B, ANK2, ANKRD27, ATAD5, ATF2, ATP7B, B3GNT3, CAV3, CDC42EP2, CLASP2, CPPED1, CX3CR1, DGKZ, DLG5, DYNC2H1, ENY2, FBXO22, FSHR, GAK, GALNT2, GRK1, IFNA16, INHBA, ITM2C, KCNAB1, KCNB1, KCNJ11, LAMB2, LMOD2, MAGI2, MELK, MTX1, NCBP1, NIPSNAP2, NTRK2, OTUD1, PCCB, PIK3R1, PPP3R1, PTP4A2, RASGEF1B, RNF24, ROR2, SAA1, SACK1E, SEC24A, SNAPIN, SPTLC3, STAC3, STRN, TAOK2, THEM5, TRPC1, TRPV4, UBE2I, USP44, WDPCP, WDR5, ZDHHC4, ZFP36L1

Column: NIHMS1554664-supplement-Sup_DataSet_4.xlsx-GO_SCZ_AB-Unnamed_116
Genes (61): ACTL6A, APOA2, ARL13B, ARPC3, AXL, B3GALT1, BUD13, CDK5R2, CFL1, CNOT12, COL7A1, DENND3, DENND5A, DNAH12, DNAH17, EGFR, FER, FRMD4A, GABRA6, GBX2, GIT2, GOT2, HIKESHI, HRH1, IFNK, INSIG1, KAT8, KCNQ5, KIF15, KIF1A, LILRA4, LRIG1, LRRK2, MAPK15, MGAT4C, MST1, NEK4, NMT1, P2RX2, PDE1B, PIK3R2, POLE, PTP4A3, PYCARD, PYGO1, RGS18, RGS9BP, SCAP, SENP8, SHOX2, SNAP47, SOS1, ST6GAL2, SULT1A1, SUMO1, SURF1, TAF12, TIRAP, TMBIM1, TRIB3, UMOD

Column: NIHMS1554664-supplement-Sup_DataSet_4.xlsx-GO_SCZ_AB-Unnamed_117
Genes (60): ACADL, ACSL5, ACVR1, ARPC1A, ARV1, ASAP1, ASAP2, ATM, BATF3, C1QL4, CALHM1, CCDC63, CCNA2, CDCA2, CEP120, CKAP5, CSNK2A1, CYTH2, DST, DYNC1H1, ENPP1, ERLIN2, EXT1, FER, GABRB2, GALNT13, GEN1, GIP, GRTP1, GSK3A, HIP1R, HSD17B12, IRF1, ITM2B, KAT7, LRRN3, MAPKBP1, MYO18A, NPLOC4, NTRK2, OCA2, PARK7, PDE6G, PDZD7, PTK2, ROR2, RPS27A, RYR1, SLC38A1, STAT5B, TAF10, TANK, TFG, TLN2, TRAK2, TRIP4, UPF2, WNT10B, YEATS2, ZMIZ2

Column: NIHMS1554664-supplement-Sup_DataSet_4.xlsx-GO_SCZ_AB-Unnamed_118
Genes (61): ALDOA, ATF5, B4GALNT4, BAAT, BNIP2, BRDT, CD47, CDK5R1, CHRNB1, CIAO1, CNOT12, CRB2, CXCL14, DEAF1, EGFR, ENPP1, EPHB1, EYS, GINS3, GPR37L1, GRIN2D, GRIN3B, GRK1, IQCF1, IRS2, LRP5, LYN, MED1, MIMS2, MTOR, MYOZ2, NBN, NRBP1, OPRD1, PECR, PGM5, PIK3CD, POC1A, POMGNT2, PPP1CC, PRKD1, PTK2, PTN, PTPN14, PTPRO, RABGAP1L, SKIL, SLC6A9, SNX4, SPG11, SPTBN2, STAM, SULT1A2, SYNE1, TAOK2, TOPORS, TRIM24, TULP1, UGT8, USP14, USP54

Column: NIHMS1554664-supplement-Sup_DataSet_4.xlsx-GO_SCZ_AB-Unnamed_119
Genes (60): AGFG1, AP2A1, ATM, ATP5F1A, BAG2, BRK1, C10orf90, CARMIL2, CAV2, CDK1, CEP44, CHEK2, CLCNKA, CORO1B, DAB2IP, DBR1, DDX54, DNAH10, DST, DYNC2H1, ENPP1, EPHA4, ERBB4, EVC2, FBXO45, FER, GABRB2, GALNT9, GEMIN6, GLO1, GNG12, GORASP1, GTF2B, INSR, KCNC3, LAMTOR1, LCMT1, MAGI2, MTOR, MUC4, NEUROD1, NTRK3, PDIA3, PRKAG3, PROZ, RANBP2, RGS9BP, RPL32, SLC6A17, SMAD7, SPHK1, TBL1XR1, TNPO2, TOR1A, TRIM62, TRPS1, TRPV1, VLDLR, VPS18, ZEB2

Column: NIHMS1554664-supplement-Sup_DataSet_4.xlsx-GO_SCZ_AB-Unnamed_120
Genes (60): A3GALT2, ABRAXAS2, ARHGAP17, ARHGAP35, ARHGEF2, ASAP1, BHLHE41, CACYBP, CCDC66, CEBPA, CFL1, DBT, EIF2A, FAR1, GABRG2, GBGT1, GPR37L1, GRAP, HMGA2, IL33, ITGB1, JMY, KIF13B, KRT8, LAPTM4B, LHFPL5, LRRK2, MAP3K11, MET, MT1G, MYO1E, NOTCH1, NTRK2, OTUB1, PDK1, PDLIM4, PDZD7, PLCG2, PPIG, PPP1CB, PTPRT, PURA, RANBP2, RHEB, RNF125, SCP2, SCRIB, SESTD1, SEZ6L2, SLC28A3, SNX32, SSNA1, ST8SIA3, STAM2, STATH, STK16, TNFRSF10A, TOPAZ1, USP20, VSNL1

Column: NIHMS1554664-supplement-Sup_DataSet_4.xlsx-GO_SCZ_AB-Unnamed_121
Genes (59): ADPRHL1, AFAP1L1, AKAP13, AKAP6, ATG4B, BCAS3, BLOC1S2, BRSK1, CATSPERD, CCDC71L, CEP295, CHMP3, CHRNA7, CSNK1G3, DCTN1, DLL1, DPYSL3, ELOVL2, EMX2, ENAH, EYS, FANCM, GALNT17, GANC, GAS1, GBA1, GUCY1A2, HADHB, HEATR3, KCNJ11, MAD2L2, MECR, MED1, MRTFA, N4BP1, NALF1, NOTCH1, NTRK1, OXTR, PARK7, PASK, PEAK1, PFDN5, PPP1R13L, PPP1R1B, PRKAG2, PSMB7, RAB2A, RIPK1, RPS3A, SCAF11, SEC61B, SKA2, SNX33, ST8SIA6, STAT5A, TGFBR2, THY1, ZEB1

Column: NIHMS1554664-supplement-Sup_DataSet_4.xlsx-GO_SCZ_AB-Unnamed_122
Genes (58): ADAM17, AGO3, AMIGO3, ARHGEF2, ASAH1, BLM, CAV3, CD3G, CDH2, CNGA1, CPEB4, CTH, DAG1, DNAJB1, DYNLT2B, ERBB2, FUOM, GCNT1, GNAQ, GPAT3, GPD1L, GPHRB, HTR3B, IL33, INS, LMOD2, MED25, MOSMO, MYO18A, NKX6-1, NMI, NUP205, PCDH15, PFKM, PLA2G4A, PLK1, PPP1R9A, PPTC7, PSAPL1, PSMD7, RPEL1, RPL37, SDC1, SH3RF1, SIX5, SLC39A5, SLC8A1, STAT5B, STK25, SULT1C4, TBC1D13, TBL2, TNIK, TNK1, TRPV1, USP39, WNK4, YAP1

Column: NIHMS1554664-supplement-Sup_DataSet_4.xlsx-GO_SCZ_AB-Unnamed_123
Genes (57): AKAP8, ALOXE3, ATG7, ATP2A2, AXIN1, BAG4, BDNF, BRCA2, CALM1, CSF1R, DBN1, DLG4, DNM1, EPHB1, EVI5L, FREM2, GRIA1, GRIK4, GXYLT1, HAO2, HAUS3, ID3, KATNAL2, KLHL12, KNTC1, KRT19, LHFPL5, LMNA, MAN2B1, MPL, NCOA3, NECTIN3, NKX1-1, OTUD3, PANK1, PPP2R1B, PRKD3, PTCH1, RELN, RIC1, RIPK1, RIT2, RPL7L1, SHCBP1, SLC39A10, SLC9B2, SMG1, SPTBN2, SPTSSB, STK32B, SULT1C2, THRA, TMBIM6, TNK1, TNNI1, TSPAN8, UGT2B15

Column: NIHMS1554664-supplement-Sup_DataSet_4.xlsx-GO_SCZ_AB-Unnamed_124
Genes (56): AAK1, ABCA4, ACADM, ALOX12B, ANGPT1, ARPC5, BCL2, BTC, CACNA1H, CALM1, CAPZA3, CARMIL2, CCNE1, CCT6A, CDK5R1, CHSY3, CNN3, DDX19B, DOCK8, EPHA2, EXT2, FBXO31, FXR1, GJA1, GNG7, HNRNPA1L2, KANSL2, KIF18B, KIF4B, MAP2K5, MCMBP, MYO1H, NCS1, NDUFAF2, NRG1, NTRK1, OTP, OTUD7A, PAPSS2, PDE6D, PHETA1, PID1, PRMT1, RAB29, RETN, SEPTIN2, SMG1, SNAP25, STAMBPL1, TM7SF2, TMEM17, TNFSF4, TRPV5, USP22, ZIC1, ZNF703

Column: NIHMS1554664-supplement-Sup_DataSet_4.xlsx-GO_SCZ_AB-Unnamed_125
Genes (55): ACOT6, AK5, ARHGEF19, ASIC3, ATL1, B3GNT6, CABP1, CASP3, CD8A, CERS5, CLK2, CNGA1, DGKI, DPY19L2, EME2, F2RL3, FAAH, FBL, GRIN1, ID4, IFT140, IQGAP3, KALRN, KIF24, KIT, KLF2, KLHL24, MARK1, MTCL1, MYO1D, MYOZ2, NAPA, PLCL2, PPP1R14C, PPP1R9A, PROX1, PTBP2, RGP1, RPL7, SCN8A, SERP2, SLC25A27, SOX4, SRRM4, STUB1, SYT11, TAOK2, TESK1, TH, THBS1, ULK1, USP38, USP8, VAMP4, VANGL2

Column: NIHMS1554664-supplement-Sup_DataSet_4.xlsx-GO_SCZ_AB-Unnamed_126
Genes (56): ABCD3, AGAP1, ATP5MC3, BCL2L10, CALM1, CARMIL2, CHRM3, CNEP1R1, COLGALT2, COPS4, CRX, FASLG, FNTB, FUT7, GBA1, GRB2, GTF2F1, HACD2, HMGN3, HPS1, INSM1, ITGB1, KCTD21, KIF26B, LMNA, MAPK13, MAPT, MGAT5, MYO5A, NAA30, NOVA1, NRG3, NRXN1, PFN4, PHACTR4, PINK1, PPAT, PRIM1, RAB11FIP2, RAB3D, RGS14, RGS5, SLC30A8, SLC8A2, STRC, SURF6, TANC1, THY1, TNNI3K, TSSK6, UBE2I, USP47, VPS11, WFIKKN2, WNT3A, ZFP36

Column: NIHMS1554664-supplement-Sup_DataSet_4.xlsx-GO_SCZ_AB-Unnamed_127
Genes (53): ABCA4, ACSM4, ACSS1, ADCY4, ADGRB1, AKT3, ANGPT1, APOA1, ARHGAP27, ATP13A2, BAG4, BAZ1A, CACNA1E, CDK5R1, CLASP2, CNEP1R1, CPSF4, CRIPT, CRTC1, DCLK1, DHX38, DLG2, DNMBP, DYNC2H1, EIF3A, ENPP7, ERBB4, ESCO1, GNG5, GPER1, GRB2, GRHL3, HES5, HEXA, ITGA4, ITGAV, KXD1, LIF, MED1, NUS1, PTCH1, RGS16, RPL7A, SH2B2, STX12, TCAP, TNFAIP3, TNP2, UBXN2B, UMOD, USP31, USP32, WDR20

Column: NIHMS1554664-supplement-Sup_DataSet_4.xlsx-GO_SCZ_AB-Unnamed_128
Genes (54): ABR, ACE, ACTA2, AK9, ARPC5, ASIC3, B3GNT7, BFAR, BMPR1B, CACNB4, CD3E, CDK18, CHMP1B, CLK3, CLN8, CNNM1, CREB1, CXADR, DNAH17, DOCK6, DYNLL2, ELOVL4, EPHB2, EPO, EPS8L2, GATA2, HTD2, IMPDH1, IRS2, NKX2-2, NPPA, NR3C2, NXF1, PHKG2, PKHD1, PKP4, PLD6, PPP1CB, PRKCI, RAB11FIP2, RPS3, SAT2, SCIMP, SGK1, SNX18, SPTBN1, STXBP4, TADA3, TXNL4B, UGT2B11, USF2, USP3, WWP2, ZNF830

Column: NIHMS1554664-supplement-Sup_DataSet_4.xlsx-GO_SCZ_AB-Unnamed_129
Genes (51): ALOX15B, AP1S1, CALM3, CAPN2, CD27, CERS2, CHCHD2, CNR1, CNTN2, COPS3, CPN1, EIF4A3, ENDOG, EPHB1, FAU, FES, FGF8, GABRA2, GATA5, GMNC, IFT54, IQSEC1, IRAG2, KALRN, LRP4, MAGOH, MAX, MEIOC, MYO5A, MYOZ1, NEB, NOS1AP, PDPN, PKD2, POU3F2, RNF40, RPS6KA1, RTN4, SHCBP1, SLC26A2, SMG1, SPNS2, SPRY1, ST3GAL2, STRC, SUFU, UBXN2B, USP19, VANGL2, WNT7B, ZBTB46

Column: NIHMS1554664-supplement-Sup_DataSet_4.xlsx-GO_SCZ_AB-Unnamed_130
Genes (51): ADCY8, ANKRD23, ARHGAP32, ARPC5, ARRB2, BRAF, BSX, CCT5, CEND1, COL2A1, CYP7A1, DISP3, DNAH10, EFNA5, EPHB3, EXTL1, FHL3, GBF1, GLRX3, GRID2, HBZ, IGSF22, KCNIP1, MALT1, MAPKAPK2, MBOAT2, MZT2A, NEUROD1, NR1H2, NR4A3, POLG2, PPP2R2A, PROM2, RALGDS, RALY, RICTOR, SLIT2, SPACA1, SPEM1, ST6GALNAC3, STAT1, STIMATE, STK11, TAF6, TAOK1, TMEM106B, TNN, TRIM32, TXNL4A, UBE2W, UGT1A9

Column: NIHMS1554664-supplement-Sup_DataSet_4.xlsx-GO_SCZ_AB-Unnamed_131
Genes (51): ACOT2, ADK, ADORA1, AHR, ATP5IF1, BCL2A1, CDC42EP3, CDK5RAP3, CTSW, ELFN1, EML6, EPHA5, FES, FGFR4, GALNT14, GRM1, GUCY1A2, LCK, MARVELD1, MXI1, NAT8, NCK1, NCOR2, NEUROD1, NF2, NKX2-6, NR1D1, P2RX4, PCLO, PFN1, PRCC, PRKD1, PTCHD3, RACGAP1, RAF1, RHEB, RTEL1, SGK1, SHH, SIN3A, SLC5A7, SMTN, TCP1, THOC7, TLR9, TMEM231, TNKS, TP53, UBR5, UGT1A1, VAMP8

Column: NIHMS1554664-supplement-Sup_DataSet_4.xlsx-GO_SCZ_AB-Unnamed_132
Genes (49): AAK1, ADGRB3, ANXA2, ARF6, B4GALT5, C1QBP, CAV3, CDC42EP3, CKAP5, CLASP2, DAB2, DYNLL2, ELOVL3, EPHA10, FMNL1, FOXK2, FRZB, FZD9, GPC2, GRIP1, HKDC1, INPP5K, IRF3, JAK1, KIF5B, LIPT1, LMOD3, MAPT, NDFIP1, OGN, PFKM, PGAM5, PINK1, PLA2G6, PML, PPP2CB, PPP6C, PTK2B, RASA1, SF3B4, SFRP5, SLC6A4, SRC, TADA2B, TLE4, TMEM119, TRPM6, UGT1A8, ZC3H12A

Column: NIHMS1554664-supplement-Sup_DataSet_4.xlsx-GO_SCZ_AB-Unnamed_133
Genes (47): A3GALT2, ABCA2, AMOTL1, B4GALT3, CD8A, CLRN1, CYTH1, DDR2, EPHA7, FGD2, GOLGA7, GPAM, GPR27, H3-3B, HDAC5, HK1, HNRNPLL, IFIT5, KCNMA1, KCTD11, KDF1, KDM4C, LBH, LMOD1, LRRK2, MSX2, NEK6, NF2, NOL3, OSBP2, PLXNB1, PRKCD, PRKCI, PSKH1, RARA, RCE1, RDH10, RGS6, ROR1, SEC16B, SGTA, SIN3B, SLC8A1, SLIT1, SMAD4, TRAK2, UGT1A10

Column: NIHMS1554664-supplement-Sup_DataSet_4.xlsx-GO_SCZ_AB-Unnamed_134
Genes (46): ABCE1, ACAT2, ALG8, AP3B1, CDK5, CERKL, CIB1, CTSF, CUBN, EPHA4, FAIM2, FGF3, FSCN2, HESX1, HK1, JAM3, LHX3, LMTK2, LY96, MAPK8IP1, MASTL, MMS19, MST1R, NKX2-5, NOP53, NTRK2, PCDHB13, PDPK1, PHB2, PIAS3, PKN3, PLXNB2, PRKAR1A, PSMB6, RANBP3L, SKOR2, SLC35B2, SMARCA4, SNRNP200, SNX19, STAC3, TAF5, TNFSF18, TRH, WDR73, YWHAE

Column: NIHMS1554664-supplement-Sup_DataSet_4.xlsx-GO_SCZ_AB-Unnamed_135
Genes (47): ACTG1, ARF6, ARFGAP2, CDK5, CHRM3, CIT, CLN3, DOCK10, EPHB4, EPHX2, FSHB, GATA3, GLYAT, GNG2, GPX1, GRPEL2, ILK, LIPA, LRP8, MAGI2, MAPT, METTL14, MICALL2, MYOD1, NF1, OTOP1, PANK4, PARK7, PI4K2A, PMAIP1, PRKCE, PTK2B, PTPRN2, RANBP3L, RANGRF, RPS6KA4, SALL3, SEC22A, ST6GALNAC6, TAF12, TBL1XR1, UGT1A7, USP21, VCPIP1, ZNRF4, ZPBP2, ZPR1

Column: NIHMS1554664-supplement-Sup_DataSet_4.xlsx-GO_SCZ_AB-Unnamed_136
Genes (46): ACVR2A, ADCY8, AKT1, ASAH2, BMPER, CBL, CD1A, CDC42EP2, CDK5, COL4A1, CRIPTO, DLC1, E2F8, EPHB2, GRIA1, GSK3A, HASPIN, HNRNPK, IGF2R, IL24, JAGN1, KAT14, KLHL32, LGALS3, LRRK2, LYPLA1, MGAT4B, MINDY1, NDEL1, OPRD1, PAM16, PCDH8, PDE1B, PIK3R1, PINK1, PTK2, RAB34, RAB5C, SMYD3, SUFU, SYK, TBC1D15, TNFSF11, UFSP1, UGT1A4, ZNF335

Column: NIHMS1554664-supplement-Sup_DataSet_4.xlsx-GO_SCZ_AB-Unnamed_137
Genes (46): ARF4, ARHGAP12, CAV1, CCT8, CHRNB2, CLU, DBNL, DDX46, ECHDC2, ETV5, GART, GJC2, GNG10, H1-7, HACD4, IL19, ITGAD, ITGB1, KCNC4, LAMTOR3, LRP1, MYBPC1, NAGLU, P2RX2, PDGFRA, PHAX, PIGY, PITPNM1, PPARG, PTEN, RIPK3, RPS27A, SEPTIN1, SHH, SHMT1, SRC, SRGN, STAC3, STOML2, SYVN1, TACR3, TAF1L, TFAM, TGFBR2, TLCD3B, WNK2

Column: NIHMS1554664-supplement-Sup_DataSet_4.xlsx-GO_SCZ_AB-Unnamed_138
Genes (45): ABHD17C, AJUBA, ASXL2, ATP5MC1, B3GALT2, BAG5, BCL10, BSPH1, C2CD2L, CDK5RAP3, CIT, COPS5, DLAT, DNAJC25-GNG10, DNER, DOCK7, FABP3, FZD6, GALNT4, H3-3B, INSR, KCNJ2, LRP8, LY6K, MELK, MTCL1, MYO18A, NAA11, NTRK1, OR2A4, P2RX2, P2RX4, PKNOX2, POU3F3, PRKCI, PSIP1, RAB38, RGS18, SPTSSB, TBC1D9, TRPV4, USP42, VAT1, YOD1, ZMAT2

Column: NIHMS1554664-supplement-Sup_DataSet_4.xlsx-GO_SCZ_AB-Unnamed_139
Genes (45): ABI1, ACTN4, ADCY5, ADPGK, APCS, ASAP2, B3GALNT2, CAMTA2, CAPN12, CATSPER4, CD36, CDC42BPG, CDK2, CDKN1B, CEP43, COPS7B, CRK, CTHRC1, DCLK3, DISP3, DNER, GHSR, GM2A, GREM1, IL2, IL6R, KIF21B, LUC7L2, LYN, MAPK15, MCL1, MMD, MRTFA, OXSM, PDPN, PSMA2, PTK2, RPL30, SDC4, SGSM1, SHISA6, SLC12A5, SYK, TRIM25, UGT2A2

Column: NIHMS1554664-supplement-Sup_DataSet_4.xlsx-GO_SCZ_AB-Unnamed_140
Genes (44): ACADM, ADGRG1, BRSK2, CAPN2, CASP9, CCNA2, CDC42EP5, CDK12, CELF1, CHRNB2, EFNA4, GRK4, HK2, JUND, LAMTOR3, LIAS, LRRK2, MCC, MED13, MYBPC1, MYO5B, MYZAP, NOL6, NPR2, PDCD6IP, PGPEP1L, PHF21A, PSAP, PTPN6, RABGAP1L, RAPGEF2, RNF2, SEC61B, SFRP2, SKA2, SLC66A3, STAU1, STXBP1, SVIL, SYCP1, TADA1, TMC1, UCN, VAPB

Column: NIHMS1554664-supplement-Sup_DataSet_4.xlsx-GO_SCZ_AB-Unnamed_141
Genes (43): ARFGEF2, C1QBP, CAT, CPNE5, CPSF7, DAPK3, EHD1, ELOVL2, EOGT, GABBR2, HELZ2, KNTC1, LACRT, LYN, MANBA, MOS, MYL1, MYO5A, NEMF, NPR2, OLAH, PIK3R1, PLEKHG5, PRKAB1, PRKCD, PTBP2, PTH1R, RANBP2, RELN, RFTN2, RHOH, RYR1, SMAD2, TRIM71, TSHR, TSPAN2, TWIST1, UBE2J1, UBE2R2, UBQLN4, USP18, USP53, WNK4

Column: NIHMS1554664-supplement-Sup_DataSet_4.xlsx-GO_SCZ_AB-Unnamed_142
Genes (42): ACADS, ADCY9, ARHGEF17, ARRB1, ASAP1, AXIN2, CAMKV, CCL19, CREB1, CTSC, CUX1, DDX5, EXOSC3, FAM110C, GOT2, KCTD11, LPL, MAP2K2, MICAL1, NACA, NAGA, NMT2, NOLC1, NOTCH2, PCDHB11, PHIP, POGLUT1, PTK2, RAB22A, RPL8, SASH1, SHANK2, SKP2, SPTAN1, TAF4, TGFBR2, TLN2, TMIGD3, TRPT1, TTC8, TXNDC8, USP7

Column: NIHMS1554664-supplement-Sup_DataSet_4.xlsx-GO_SCZ_AB-Unnamed_143
Genes (42): ADPRHL1, AMBRA1, CASP3, CASP4, CD101, CFL1, CHP2, CMPK1, CORO1B, DVL1, EIF2AK4, ERN1, FABP9, FBXO5, GHRH, GRK4, HSPA8, ITPKA, KIF18B, KRTCAP2, LPCAT1, LPGAT1, LRP5, MLX, MYH6, MYO1C, MYO5A, MYRIP, PDGFD, PSMC2, RGS14, RICTOR, RWDD3, SAP18, SGMS1, SKOR2, STOX1, STX16, TCF7L2, TEC, TNIP1, TRIM28

Column: NIHMS1554664-supplement-Sup_DataSet_4.xlsx-GO_SCZ_AB-Unnamed_144
Genes (42): ABITRAM, ACSL3, ADAM10, ATP8A1, BAG3, BRSK2, CAPN8, CDC40, CDC73, CERS3, CFL1, ERLIN1, GABRB3, GABRG1, GEMIN6, HDAC5, INSR, KATNA1, KEL, LARP4, LMTK2, LRRC10, MADD, MAP3K10, MAPK14, MINDY3, NEU4, NRSN2, PDCD6IP, PRKAA2, PROM2, RMI1, SERPINE2, SHH, SIPA1L1, SLC15A3, STT3B, TBC1D10B, TRNP1, TSSK2, TTBK2, TWIST1

Column: NIHMS1554664-supplement-Sup_DataSet_4.xlsx-GO_SCZ_AB-Unnamed_145
Genes (41): ACTR2, AGO4, AGPAT5, ATE1, BCL2L11, CAPZA2, CCDC62, CKAP5, DAG1, DCHS1, DLC1, DNM3, EIF2AK3, FGF6, GABARAP, GABRB1, GATA4, GOT1, GPS1, LYN, MBNL1, MTOR, NEUROG3, NRXN1, PCSK2, PDHA2, PHF12, PHKG1, PTGIS, PTPRN2, RACK1, RIPK3, RPL26, RPN1, STAT3, STK38, TCIRG1, TMEM175, TOPORS, TSSK1B, USP12

Column: NIHMS1554664-supplement-Sup_DataSet_4.xlsx-GO_SCZ_AB-Unnamed_146
Genes (41): ACVR1B, ADCY1, ADCY9, ADIPOQ, AHCYL1, ARHGDIB, ATAD1, CALM1, CAPN14, CATSPERZ, CCND3, CDK5, F2RL3, FAM89B, FBXW4, GNAQ, GOLGA7B, HACD2, IL15, INO80C, KLC1, LMOD2, LRRC10, MCEE, MOS, NFKB1, NPPC, PAK4, PHACTR4, PSMC3IP, PTGIS, PTPRM, RASA4B, RBPJ, SH3RF1, SLC11A2, SREK1IP1, TGFBR2, TNN, UNC13B, VPS45

Column: NIHMS1554664-supplement-Sup_DataSet_4.xlsx-GO_SCZ_AB-Unnamed_147
Genes (41): ABHD6, CCDC136, CHRNA1, CWC27, CXCL13, DEPTOR, EIF2B1, ELFN1, EXOC2, FANCG, FBXL15, FLRT1, FOXI1, FRK, GALNT10, GMPS, HEXA, INSIG2, IREB2, KDF1, MAFA, MAP3K10, MAP3K11, MYBPHL, NAT2, NOS3, NR0B2, OTULIN, PARD6G, PRC1, PTK2B, RASGRP1, RPL29, STXBP1, SYK, TLN2, TWF2, UPF3A, USP17L10, WFS1, WNT1

Column: NIHMS1554664-supplement-Sup_DataSet_4.xlsx-GO_SCZ_AB-Unnamed_148
Genes (41): ABI1, ALKBH7, APPL1, BAALC, CANX, CARD18, CDH5, CERS1, DNAJB1, FMN1, GBX2, GNG12, GPLD1, GPX1, GUCY1A1, IL1B, KIF20A, LATS1, MYO1D, NAA11, NLRP3, NSD1, PCDHGC4, PDE6D, PEAK1, PLXNB1, PPARGC1A, RALGAPA1, SLC26A6, SLC8A1, SPOUT1, SUFU, TBC1D30, TLN1, TSEN2, TSHZ3, UCHL1, USP6, USP8, VCP, XPO6

Column: NIHMS1554664-supplement-Sup_DataSet_4.xlsx-GO_SCZ_AB-Unnamed_149
Genes (40): ABCA1, ADGRV1, AKAP9, C3, CCND1, CORO7, CPTP, CTSO, CUL2, DGKI, ELOVL7, EPS8L2, ETV5, EYA3, FOXA2, GJD3, IFNA21, KLHL41, LARGE2, MAPK8IP1, MRPS18C, MTERF3, MYOZ2, MZT1, PCP2, PPARG, PPP3CA, PRKAB2, PSMA8, RGS14, RIC8B, ROR2, SCRIB, SLC12A7, SNX6, STOX1, TLR4, TNK1, VNN1, ZDHHC5

Column: NIHMS1554664-supplement-Sup_DataSet_4.xlsx-GO_SCZ_AB-Unnamed_150
Genes (37): ADCY1, AGAP1, ARHGAP1, ARRB1, ATR, B4GALNT2, CCT3, CORO1B, DDX19B, DEDD, EFNA5, FAF2, GNAZ, GRIK2, GRIN2B, ILK, IRF4, KAT2B, KAT6B, KCNA2, MYH4, NKX2-2, NMD3, OTUD6B, PANK2, PDPK1, PREX1, PSMD9, RAF1, RAN, SLC26A5, STOML2, SYNE4, SYT5, TTC23L, UBE2S, WASF1

Column: NIHMS1554664-supplement-Sup_DataSet_4.xlsx-GO_SCZ_AB-Unnamed_151
Genes (35): AIM2, ARHGAP27, ARHGAP45, ARSB, CFL1, CLK2, CYTL1, DEDD2, DSTYK, DYNLT2B, EXOC2, FLRT3, GLYATL2, GOLGA2, MAPK7, MINK1, MYBBP1A, PDCD10, PLA2G6, PSMD3, RBCK1, RIPK1, RNF112, RNF41, SNUPN, SON, SPRED1, STAT5A, SYK, SYTL2, TBC1D10C, UNC13A, USP16, VCP, VDR

Column: NIHMS1554664-supplement-Sup_DataSet_4.xlsx-GO_SCZ_AB-Unnamed_152
Genes (34): ABR, BABAM2, BRPF1, CACNG8, CAND1, CHMP2A, CPSF4, DCLK1, DOLPP1, EDN2, FSCN2, HAUS3, HBEGF, HNRNPR, ID1, IL6R, KCNC1, KCNK3, LNPEP, MYO1A, PRCP, PRKAR2A, PRKCB, RAB11B, RABEP2, RNF43, RPL22L1, SCRIB, SIX2, SPTBN2, STOML2, TLR2, ULK1, WBP2

Column: NIHMS1554664-supplement-Sup_DataSet_4.xlsx-GO_SCZ_AB-Unnamed_153
Genes (34): ACP4, AKAP13, ANXA2, CBLB, CCDC47, CELF5, CHD7, CHRNA10, CNOT2, CPT2, CSNK1G2, ECHS1, ELMOD2, GPS2, GRB2, IL5, IRS2, KALRN, KLC1, LMNA, MGAT5B, MYO1H, PGM2L1, PLK1, PSMB4, RPL9, SHTN1, STAT6, TBC1D5, THBS1, THRA, TRIM23, TSHR, UBXN2B

Column: NIHMS1554664-supplement-Sup_DataSet_4.xlsx-GO_SCZ_AB-Unnamed_154
Genes (34): ADCY3, ATOH1, ATP5F1C, BANF1, CANX, CDC42EP4, CRK, DAPK3, ERBB4, FGF1, GABRB3, GLIS2, GPAT4, HPS3, IRAK2, KCNJ11, LHCGR, LPIN3, MAGOH, MAPKAPK3, MGAT2, MSRA, NCOA7, NF2, PDGFRB, PEA15, PINX1, PKP4, POR, PSMD11, RACGAP1, RBSN, SYT5, WNT7B

Column: NIHMS1554664-supplement-Sup_DataSet_4.xlsx-GO_SCZ_AB-Unnamed_155
Genes (34): ARHGAP45, ATF3, ATG7, BDKRB2, BTG1, C1QB, CAMK1, CCDC88A, CDC42EP3, COG7, ENTPD1, ERN1, HACD1, HTR3A, HYAL1, IVD, JOSD2, KIF1A, LEF1, MAPT, MYO1D, PARVB, PPARD, RBM15, RNF6, RPL39L, SFN, SMURF2, TBC1D14, TGM7, TMEM108, TRAF2, TRAPPC13, TUBA1A

Column: NIHMS1554664-supplement-Sup_DataSet_4.xlsx-GO_SCZ_AB-Unnamed_156
Genes (33): APOC1, AURKB, CACNG2, CSNK1G1, DAPK3, DLG4, DMAP1, ECT2, EPO, ERN2, FBF1, GUCY1A1, KCNJ11, LDHC, MAPK14, MED6, NPRL2, PFN4, PIM3, PLXNB1, PRKAG3, RB1, RGS6, SENP3, SMARCA4, SNCA, TCAP, TET2, TMOD2, TNFAIP1, TRPC3, ZDHHC1, ZSWIM2

Column: NIHMS1554664-supplement-Sup_DataSet_4.xlsx-GO_SCZ_AB-Unnamed_157
Genes (34): ADAP2, ANK2, ATP5MG, BHLHE40, CCDC126, CCNH, CD3D, CDC42EP4, CHRNA9, CLK3, CNPPD1, CWC22, FADD, GMNN, GNB4, HIPK1, MAP1LC3B, MAP1S, MYO18A, PALLD, PEX5L, RANBP3L, RPS14, RRS1, SLC27A1, SPRY4, STK32A, TICAM1, UBXN1, UNC13B, USP46, VPS33A, VPS4A, ZDHHC12

Column: NIHMS1554664-supplement-Sup_DataSet_4.xlsx-GO_SCZ_AB-Unnamed_158
Genes (34): ACSBG2, ADCY1, ATP6V1A, B3GALNT1, CALR, CUL4A, DCLK2, EYA4, GABRA6, GPD1, INPP5D, KCNC1, LPIN1, NAGS, PAK2, PDPK1, PF4, PLEK, PPP4R2, RASA3, RICTOR, RTKN, SELENOT, SMO, SNAP25, SPN, TAOK3, TPRN, TRPM4, TRPV1, TRPV3, UBE2D3, USH1G, USP24

Column: NIHMS1554664-supplement-Sup_DataSet_4.xlsx-GO_SCZ_AB-Unnamed_159
Genes (34): ARAP1, ASS1, ATF2, ATP5PD, BCL2, CHRNA10, CSPG5, CYP2E1, DLC1, EIF2AK4, EIF2B4, F13B, FXN, GLRA1, HMGB2, ITGAM, KCTD1, LRP1B, MAF, MAPK15, MDFI, MUC15, MYO5A, MYSM1, NEB, PARVA, PTPN11, SKIC8, SRPK2, SYT11, TAF6L, THOC7, VAMP2, WFS1

Column: NIHMS1554664-supplement-Sup_DataSet_4.xlsx-GO_SCZ_AB-Unnamed_160
Genes (34): ADRA1B, AP3B1, ARHGAP12, CASP3, CPT1C, DDIT4, DPP4, DTX1, EPHA4, FBXW7, FHL3, FLG, HES5, HIP1R, KIF1A, LRRK2, MAP3K7, NLRP3, NME2, PML, PRKAG1, PTPN11, RAP2B, RFNG, RIPK3, RP9, RPL10L, SESN2, SLC30A3, SPTBN1, TBP, TENM2, TGM4, TNKS

Column: NIHMS1554664-supplement-Sup_DataSet_4.xlsx-GO_SCZ_AB-Unnamed_161
Genes (33): ABCA12, ABRAXAS1, ACSS2, AMHR2, ANAPC15, BRSK2, CD14, CDC42BPB, CPLANE2, ERRFI1, FASTK, FES, FOXA1, GATA2, GCA, GFAP, MLPH, MUC17, MYO1C, NPR1, PDHB, PHF21A, RPL36AL, SIGMAR1, SMTN, SNRPE, SRF, TBC1D28, TLR3, TNFRSF11A, TTC8, UNC13A, ZDHHC3

Column: NIHMS1554664-supplement-Sup_DataSet_4.xlsx-GO_SCZ_AB-Unnamed_162
Genes (33): ACTG1, ACVR1B, APBB3, APP, ATR, ATXN7, BIRC2, C1QL1, CAVIN4, CD2, CD2AP, CHRNA5, CSF2, DCTN1, DHX9, EPHB3, EVA1A, FOXJ1, HACL1, MUC3A, NTRK2, PPT1, PRDX3, PRKD1, PSIP1, RAB3GAP1, RAB5A, SGSM1, SLC17A8, SRGAP3, STAT3, SYT6, ZDHHC19

Column: NIHMS1554664-supplement-Sup_DataSet_4.xlsx-GO_SCZ_AB-Unnamed_163
Genes (33): ALPK3, ATP5ME, B3GNT2, CDK5R1, CLDN5, CRK, CTNND1, EPHA2, FZD2, GPER1, HAND1, HNRNPK, INSR, KCNC3, KIF14, LCK, LIN7C, MAP3K10, MED4, NAA15, NF1, NLGN1, NR1H2, PDGFC, PPT1, PSMD6, SDC1, SOS1, TSC1, UBE4A, UBXN2B, VAV3, XPOT
